Paper: PMC5120243
Gene lists read by software from the paper's tables and supplementary files (Rummagene). Names were converted to human gene symbols, whatever the organism studied; row order is not kept.

Column: WJSC-8-384.nxml--Unnamed_4
Caption: interactor of little elongator complex ELL subunit 1 (ICE1), patched 1 (PTCH1), mutS homolog **3**  Gene ontology of mutated genes along with CTNNB1 alterationEPHA8SS18ICE1PTCH1MSH3CARD11
Genes (11): TCF7L1, CTNNBIP1, TCF7L2, LEF1, AXIN1, NR5A2, CTNNA2, BCL9, CTNNA1, CDH1, APC

Column: WJSC-8-384.nxml--Gene_symbol
Caption: interactor of little elongator complex ELL subunit 1 (ICE1), patched 1 (PTCH1), mutS homolog **3**  Gene ontology of mutated genes along with CTNNB1 alterationEPHA8SS18ICE1PTCH1MSH3CARD11
Genes (6): PTCH1, SS18, CARD11, EPHA8, ICE1, MSH3
